Paper: PMC9381462
Source: Rummagene, which extracts columns of genes from supplementary tables. Genes are given as human symbols even where the study used another organism, and not in the table's order.

Column: 401_2022_2467_MOESM2_ESM.xlsx-Cluster_Markers-Unnamed_7
Caption: Supplementary file 2 (XLSX 300 KB)
Genes (1901): HEG1 RBMS3 FOXO1 STK32A CNOT8 CALM3 PARP8 PDGFRA PAN3 ENTPD3 C1orf21 CECR2 KYNU GRIK1 RBM47 LPAR6 MYO1D TECPR1 LHFPL2 AKAP13 FERMT1 CDC14B SLC1A1 GOLGA7 ANO3 DDAH1 ROBO1 TUBA1B PRKCB ANKRD44 RAPGEF1 RNF13 RGS10 KCNJ2 ECHDC2 PRR5L MOBP MECOM GRM1 ENHO NFASC GOLIM4 DOCK10 RNF220 PARP14 DENND2B ARPP21 RCSD1 ATP8A2 PACRG NHSL1 PHLDB2 B4GALT1 SERPINE2 ATG5 ARHGEF4 SGCZ WASF1 OLFM2 DAAM2 ROBO2 KLF6 ABTB2 CST3 PDE3A APCDD1 ARHGAP24 POU6F2 PCDH11X MYO1F PLAAT3 RIMS1 AIDA DNAJC13 NCOR2 CAMK2B HLA-E ARHGAP25 CBL PALD1 MANBA STK33 SAMD4A CLVS2 PXN SOX9 C1QB PDC SCN9A PPP3CC EPSTI1 SOX2 KCNH8 NFKBIA MKLN1 CTNNA2 GLDN TMEM59L NOVA1 BSG PTBP3 SORT1 YAP1 ARHGAP31 GRB2 FAM149A MYRIP IFI44 SMAP2 IFNGR1 ASAH1 GAB2 TOX ZNRF3 KCTD1 TMEM132C PAMR1 MT3 CTTNBP2NL IFI44L SLC15A2 NCOA1 CDH20 DENND2A RHOBTB3 RASSF8 MLC1 SOX18 DEPTOR EDIL3 USP53 LRRC8A RTN1 LCP2 PPM1H AP1B1 NAMPT PTPRC NFIA ATP11C CYFIP1 CCK CD22 S100A10 SH2B3 POU2F2 FNDC3B SYTL3 PBXIP1 ADAMTS18 SH3RF3 MIS18BP1 GRAMD1C SRRM4 BTBD3 RIN3 BCL2L1 HCLS1 MAP4K5 SUSD6 MAP3K5 STX7 NWD2 SEMA3A HOPX MLXIP TGM2 EPB41L5 HHAT SNX29 ZNF366 SLC35F1 RGS7 SLC2A5 PRELID2 ZNF565 PCNX2 FHIT SKAP2 CLDND1 RIMS2 CLIC5 SYT1 IFI16 MEF2C LMTK1 PRICKLE1 PLEC GPC6 PCSK6 TMTC1 FGD2 KANK1 TNKS CTNND2 PLA2G4A TFDP2 BICC1 NAV1 SGK3 TMEM132B RALYL COLEC12 KCTD12 RGS20 ACOT11 CARD8 PALMD SOX5 GRIP1 GLTP TACC1 CBR4 FUT9 MYOF PRKG1 CFH CHST9 IL1R1 CKB APBB1IP CNTNAP4 ABLIM1 SPTBN4 CELF4 SSH1 DOCK5 ACSS3 PDE4B KCNJ6 NEO1 VSIR CCDC3 ADGRL2 MAF NACC2 PLCL1 ABHD3 PAPSS2 PPP2R2B SPOCK1 DISC1 MAML2 BACE2 LRRC4C ITM2A RPH3A DGKG INF2 SDC4 RAB11A GRM7 MGLL PIK3C2B TENM1 EYA2 NTRK2 RPL6 CSPG5 IMPG2 MOB3B SHROOM3 CALM1 TNS1 MAGI2 STON2 SULF2 MEF2A MCC DOCK1 PRKAR1B ALPK1 SLC44A1 GRM5 RANBP3L STK3 DNAJC6 ADGRB3 TAMALIN RAPGEF2 TNFRSF1A NIBAN1 MPPED2 ENTREP1 PARVB PIEZO2 SLC4A7 FOXN3 NFIB CALD1 ZNF846 WASF2 LPP STAMBPL1 OSTF1 CNTNAP3B CDH9 UNC13B ASTN2 AKAP6 KAZN PDE3B TTYH2 TGFBR3 KIF26B CCDC181 SP110 LGI1 TMEM87B SLAIN1 CMTM8 OSMR AGBL4 P2RY12 CREBL2 GSG1L ITSN1 THSD4 APOE SRGN COTL1 USH2A HCN1 DNM3 ERBB4 MAP4K4 CLSTN2 ARHGAP26 MTHFD1L ENDOD1 SPOCK2 NECAB1 EYA1 TRIM38 CASZ1 CAVIN2 OGFRL1 GRAMD2B TP53BP2 ADGRL4 EIF2AK3 OPALIN ST18 MRC1 CPNE8 CNTNAP2 PLSCR4 NPL KALRN AKAP12 NFATC2 PDLIM5 PTPRN2 CHSY3 GALNT18 RNF144A MED13L C3orf70 PPP1R14A ADAM28 LEMD1 GPR75-ASB3 ACVR1 ETS2 IL18 ARL5A RELL1 GSAP HEPACAM RFX2 GABRB3 AHNAK RFTN2 ADGRF5 FREM2 SHISA6 SCG2 SLC11A1 HPCAL1 LYST PLEKHH2 RHBDL3 ARL4C TRPS1 ACTG1 RPGRIP1 CYRIB CSRP1 LIMS1 WLS CALB2 ATF6 PPP3CA MT1M ZNF385B DNER FGD4 PTPRK SFXN5 ITGAX TNR MEGF10 PCDH9 RORB PAG1 SDK2 PLCL2 ZNF710 SIPA1L1 HIPK2 ALK CARMIL1 MAP2 RAP1A HCK GPR158 PLCB4 CFLAR LCP1 ACTR3 CNTN3 COBLL1 GRIA3 GRB10 LAPTM5 DCC CSF3R PTPRM XYLT1 GRIA4 PEAK1 ITM2B SLC48A1 RBPMS VWF CIT PMEPA1 CD9 SIRT2 PRNP SPARCL1 ATP8B4 EFEMP1 NALCN CNTN2 BBOX1 MBNL2 SORCS3 HTR1E EEIG2 GULP1 PTPRO FEZ1 EGFR DST NADK2 CXCL14 ITPKB NLK FCGR1A NBPF19 PTMS DIP2C DLGAP1 DRC11 ATP2B1 MAK SYNDIG1 DLGAP2 SERPINB9 PRSS23 EGFLAM ATRNL1 LY86 ZNF536 FLRT2 FAM124A CHRM3 TLR1 CADPS SLC24A2 GPM6B CACNA1D DOCK11 SLC6A11 ZCCHC24 PTEN PLPPR1 PTPRB ITGA8 PLCXD3 ADAM9 CD55 PPP1R1B SLC5A11 SRGAP2C LRRC32 SCN3A ITGAM ADRA1A NEUROD4 SRGAP1 SCIN DCBLD2 DACH1 KDM7A HHIP SCN2A LMO4 PLXDC2 C1QA ARAP2 SEMA5A CPOX WARS1 SLC16A9 ELAPOR2 PELI1 C2CD2 DAPK2 FGFR1 PTMA UACA CREB5 TMEM123 PLCH1 CARNS1 LRRTM4 SNTG1 UNC5C FAM161A TF JAK2 RAB6B PDE10A ZNF638 APOLD1 PIK3AP1 MMP16 TMEM144 STAG1 ARHGAP29 RGCC DKK3 NOSTRIN AFF3 RASGRP3 THSD7B LRP1B PLD5 GALNT2 DOCK2 NLGN4X PTPRG P2RY14 ASPH MRTFB CDK19 SGK1 EEIG1 FAT4 TRPM3 SELENOP CCP110 TTYH1 ITGB4 NCALD SORBS2 CACNG3 PON2 ZC3HAV1 A2M GPCPD1 SRCIN1 MOG SVIL ANO4 APMAP TLR2 MOB1B CRIM1 FOXN2 RORA CALN1 TIMP3 LONRF2 MT-CO1 CNTN5 EZH2 CTSS SAMSN1 GAD1 MCTP1 ANLN NLGN1 LARGE1 LRIG1 ANKRD33B RPL7 AK5 MGST2 LAP3 CABLES1 FAM110B MT-ATP6 DPYSL5 PTPRZ1 PMP22 LPAR1 FRMD4B STX19 GAN AHCYL1 NCOA3 SATB2 CHRNB4 FCGR2A DUSP1 CACNA1A ZNF462 RASAL2 ITGB1 TXNIP GALNT15 SUCLG2 ENG ADGRA3 KIF13B WDFY4 AQP4 RPS6KA2 NRG1 NCKAP5 IGSF21 FAM171B FABP7 SLC35F4 SYT16 ESYT2 CPNE2 TFRC RAPGEF4 LRRC7 NTN1 LDLRAD4 IL6R ICAM2 RGS6 EFHC1 SFRP2 DCLK1 CMIP SLC1A3 AMZ1 CD84 CPE ENPP2 OLIG1 BRINP3 BAIAP2 NCAN CLIC4 CACNA1C PTPRD FLT1 ADAM23 RAD51B NR6A1 KSR2 AHI1 ATM SNX30 TNS3 DPYD PILRA CDK5R1 IRAG2 MLIP PRKCA EEF1A1 ABHD17B FARP1 ARRB2 GRID1 RASA3 RTN4 LNX1 DOCK8 TENM4 LGR4 MTUS1 ACSS1 SLC31A2 KIAA1217 THY1 GNAO1 CAMK2A COBL RHOJ ADCY8 MID1 KHDRBS2 GFRA1 FAM107A SCN8A ZDHHC20 SOCS6 GRIA2 ZNF804A NPAS3 FMNL2 MTFR1 BMP6 CRACDL MAP3K13 LAMA3 ST8SIA3 SRBD1 COL4A5 HOMER2 PTTG1IP BHLHE41 SPTBN1 INPP4B GABRG3 GPD2 PLEKHH1 TTC7A COL11A1 MOSPD2 RICTOR FRMPD4 MARCKSL1 SMAD9 F3 ERMN TMTC2 MYL12A AMPH SLC4A10 MACROH2A1 NCDN RFX4 FOXP1 PREX2 TBXAS1 CCSER1 CACNA2D3 PHLDA1 KCNIP4 SLC7A1 CCNY CDH19 CEMIP2 ZNF608 MED12L CMKLR1 LIPA CHPT1 PIK3CD SEMA6D PCBP3 CAMK2G TCF12 LEPR CYSTM1 GNAI1 ARL17B NDRG1 CDH5 SNRPN CLEC7A NRXN3 ANKFN1 RAB3C KIF6 PSD2 TAB2 GRID2 GCNT2 TMEM65 GSTP1 SKI CPNE4 EPHX1 SLC25A13 STAT3 PARD3B SHTN1 WWC2 FOLH1 USP54 NMNAT2 ELAVL4 SEMA4D GNB4 GNA14 CASP10 TARS3 ESAM SDC3 PDE4D CPEB2 CDH12 NHERF2 AGAP1 PHACTR1 SIK3 EGLN3 SLC30A1 TIAM1 PIP4K2A CSMD2 S1PR1 FGFR3 DAB2IP SLIT3 RYBP ENOX1 HECW1 L3MBTL4 ZMAT4 SCD5 GGT5 NCAM2 CPA6 NCOA7 KCNB2 FKBP15 PTPRJ LPIN1 FUT8 TACC2 VIM DIAPH2 STOX1 YWHAG JDP2 MTSS2 CALCRL KDM6A RUBCNL LAPTM4B FRMD4A ITM2C MSI2 CDON OLFM3 USP6NL CDH18 PAK3 PHYHIP SLC13A3 PALM2AKAP2 TMEM132D NKX6-2 TMEM165 MGST1 NAIP FKBP5 AOPEP KLHL28 BBX TESPA1 DTNA SRGAP2B ARL15 CTDSPL CPQ IGF1 KIAA1755 SLCO4A1 MBP SORCS1 PNMA2 ARHGAP23 CRIP2 PLEKHA5 VASH1 TUBB2B MSN ADAP2 FAM184A FYN RYR3 ELF1 MACF1 LRMDA GUCY1A2 EMB HIF3A FMN1 CTBP2 DNM1 INPP5D RAB31 MAML3 NEDD4 TFEC TLR5 TMTC4 PIAS1 DLC1 RAB40B KIRREL3 CHN1 RPA3 GPRIN3 LPIN2 MAN2A1 ERBIN SLCO5A1 SAMD5 RPS7 UBASH3B CEP170 LRRC63 IL1RAPL1 SLA SHROOM4 DGKI KLF2 PKP4 CD74 ITPR1 SPRY4 CYP7B1 GRIA1 ABCA8 NXPH1 NEBL CSMD1 RNF144B GALNT10 SYNPO2 SNTA1 AFAP1L2 TBC1D12 GLI3 STARD13 CDK18 ENOX2 PID1 PIK3R1 EBF1 TCF4 GPM6A PLEKHB1 NAV3 ZNF652 SLCO1C1 FN1 CDHR3 SEZ6L SLC7A5 GALNTL6 PLCB1 SLC25A37 GSN TBC1D4 ALDH1A1 LUZP2 CHST11 FBN2 SLC22A10 DENND3 MFSD1 BTNL9 CCND3 NPAS2 SLC2A1 SYBU HPS3 OTX2 GRIK2 TAFA2 DSCAML1 P2RX7 LHFPL3 SLC6A1 ARPP19 OSBPL3 ALDH1L1 DCLK2 CELF2 SLC12A2 ZNF708 TBC1D22A BCKDHB PACSIN2 MYO1B NRL CACNB4 FANCL PROX1 LYN CCNH ADAMTS17 C10orf90 ITGA2 ANOS1 SLCO3A1 CTSB STXBP1 CHRNA5 RAMP1 MYT1L MSRA EPHA4 ZFHX3 LINGO2 IL13RA1 BMPR2 MYRF CLU IFITM3 SYNPR LIMS2 COL5A3 ST8SIA6 MARCKS EPB41L2 BACH1 ANO2 NELL1 ANK1 TEK PHLPP1 LAMA2 VSTM2A RPS23 USP49 SLCO1A2 TNFRSF1B TRAK1 CBLN2 ELOVL7 SLC8A1 SH3GL3 NALF1 LIMCH1 TGFB2 GLUD1 OLFM1 ITGA6 TUBB4A VCL CTNNA1 COL21A1 ZFP36L1 LRP1 PITPNC1 MAOA CPM BEST3 NET1 ATG4C GPRC5B NYAP2 FA2H MAST4 LSS SLCO2B1 SFMBT2 OSBPL1A KCNH7 GRM3 DTNBP1 GAB1 ACACB TAFA1 DLG1 WIF1 APC TBC1D2B PLD1 EPB41 SPARC HLA-A LDLRAD3 ACSBG1 CREM TENM3 HDAC9 HLA-B CSF2RA HIP1 CCDC50 ENC1 RALA SLC39A8 EPHA6 OPHN1 QDPR CADM1 WWOX EML5 MRAS IL4R PCLO THSD7A PDE4DIP GABRA1 GABBR1 TJP1 PCDH7 PHC2 CPED1 ELAVL2 PTN RREB1 BMPER ITGA1 P3H2 KCND2 HMCN1 ZHX3 TMSB10 CRYAB BCAN SUN2 TET2 TLE4 OLR1 FSTL5 IL1RAPL2 CACNG4 MACROD2 CAVIN1 GPAM YPEL2 CDH8 PTPRE ARHGAP6 SLFN12L PTPN14 ENTREP2 ARHGEF6 SEMA6A EFNA5 ZDHHC9 ATP1A2 WASHC4 ARHGAP42 SLC22A15 GPC5 USP24 GTF2IRD1 SAMHD1 UNC5D IL10RA IL6ST MDGA2 UBE2E2 PRR16 EDA ACSL5 RPLP1 SH3TC2 HERPUD1 SLC1A2 B3GNT5 DSCAM CLDN10 PADI2 PDXDC1 ADAMTS19 HS6ST3 GAB3 POLR2F TBC1D1 PLSCR1 NFE2L3 RPL13 DIP2B GRIN2B NEGR1 PHLDB1 SP100 HLA-DQB1 PRKAR2B CDK14 IL17RA HS3ST5 GABRG1 AGT MTSS1 APAF1 RASGEF1B IQCJ-SCHIP1 SYNE2 SHISA9 CHSY1 EPB41L4A SOX4 NDE1 SPATA1 ZFHX4 PDXK CTSC KAT2B IFI27 SLC17A7 NCKAP1L MT1E NIPAL3 MAP3K1 PRICKLE2 KCNMB4 CACNB2 B2M KIAA1549L METRN LGR5 NRG3 FTL SRGAP2 COL6A6 FAM13A PLXNA4 ANKS1A TTLL7 FRMPD1 BCAS1 VCAN GFAP TMEM63A SLC19A3 MAP7 GRAMD1B SDC2 ACER3 KIT STRADB EPHB1 NRGN RASGRF2 ADGRG1 ARHGAP5 BIN1 ADIPOR2 SECISBP2L CDH10 SPOCK3 PRKCE LRRK1 PGM5 SASH1 C3 EML4 DGKH GPR37L1 RCAN2 TSC22D1 IDS EDNRB SLC14A1 TMEM178B IRAK3 NOL4 DEPP1 PTK2B NRP1 PCSK2 SLC24A3 GRIN2A RPL30 WIPF1 MSR1 ITIH5 ID1 NT5DC1 GABRB2 OTULINL DYSF ASAP1 PRUNE2 YBX3 APOD CABP1 LRRC1 IGF2BP3 SLC1A4 RPGR DIRAS2 ST3GAL6 VWC2L ARMC9 BTG1 ASPA BOK TRPC4 PLP1 NCAM1 TUBA1A CCDC88A ATP13A4 FGF1 RYR2 ATP10B RASSF3 CSMD3 SGMS1 CIITA HSPA2 GLIS3 HLA-DRB1 MYT1 BCL2 SWAP70 CSGALNACT1 PODXL ID3 RGMA SLC44A5 CERCAM ADD3 ARHGAP22 CTNNA3 SLC18B1 PTPRT CRLF3 TENM2 EPN2 THRB NTM TRIM13 NDRG2 ETV1 KCTD16 NCK2 ARL6 INTU SYNE1 TMT1A CLDN5 PLPPR4 RXFP1 CDC14A EPHA5 CAPZB ANKS1B ERICH1 PDE7B SLC25A18 FRAS1 PRKD3 UCHL1 PXK RETREG1 LRCH1 TANC1 KLHL32 TAGLN2 TMEFF2 CAMK1D ATP8A1 ZDHHC14 SIPA1L2 GABBR2 ADGRL3 KHDRBS3 NRCAM SMAD6 RAI14 GIMAP7 NXPE3 GJA1 IRF8 RCVRN KLHL29 PLEKHA7 TSPAN14 IRAG1 PSEN1 CGNL1 SERPINI1 TPK1 AMD1 STXBP5L MERTK FAM135A MGAT4C RYR1 ZEB1 NRXN1 HAVCR2 OSBPL10 MYO1E ATP2B2 HNRNPC SOAT1 CRISPLD2 ADIRF IGFBP3 PDZRN3 LAMP2 TGFBR1 KLHL5 RIN2 GPR34 LIFR ADARB2 SSH2 MYO6 PICALM GALNT13 PFKFB3 EML1 NHS LRP2 KLF12 PRDM1 TAFA4 OTUD7A CYYR1 AFDN KCNT2 CD86 FNBP1 DNAH7 ENTPD1 LGI4 BMP2K IMPG1 TRHDE ANXA3 ANGPTL1 SERPINB6 TBC1D9 DIPK2B RUNX2 PTPN13 SYN1 SLC35D4 TMEM108 BAIAP2L1 MEIS1 NPTXR ZNRF2 IFITM2 ARHGAP15 LRFN5 RNASE1 CPLX1 KCNJ3 ANKRD30BL MBNL1 BNC2 MAPK4 MAG VSNL1 RIT2 EPAS1 RB1 CREG2 LAT2 CRY1 FRRS1L TMSB4X SAT1 CACNA1E FOSL2 MFSD2A SYK FCGBP LANCL1 ALCAM ANKIB1 RPS13 TNK2 NAP1L3 SCN1A CDK6 CGGBP1 KCNK13 HPSE2 CNR1 EFHD1 PRKG2 SCARB1 ABCA2 FGF2 RHOU MEIS2 SLC39A11 SV2B HSPA12A PAX6 SLIT2 PIK3R5 RPL41 APP VAV1 TPCN1 PCDH15 PCSK5 UGT8 SGCD WWC1 FCGR3A ACSL1 FMNL3 CTTNBP2 HEATR5B NETO1 ZNF804B KCNQ5 ESR2 RP1 KCNN3 FGFR2 BAZ2B CNP RGS5 IGF1R FOXP2 PLOD2 LAMA4 FRYL GAD2 SYN3 ST6GAL1 KCNC2 MYO16 ARHGAP21 PDE5A NINJ2 SEMA3B NDST3 MAP3K20 LPGAT1 NOTCH2 ATP1B2 LY6E KBTBD12 ARFGEF3 GRIN3A HLA-C ST6GALNAC5 TANC2 DGKB IKZF1 GLRA3 PPARD GNAQ TM6SF1 PHF21B RPS12 CACNA1B BCL11B ITPR2 SMOC1 KCNMA1 ASPNAT VRK2 ZNF385D TRMT9B BCL2L14 CNTLN JAZF1 PLEKHG1 EMCN LDB3 IQGAP1 PDE1A LDB2 KCNQ1 TSC22D4 PLEKHG3 SDCCAG8 SLC39A12 SDK1 E2F3 PLAT C8orf34 MGAT4A SOX6 KDM5B EXOC6B PTAFR MYH9 REL PPFIA2 OSBPL11 NTNG1 ABCB1 CLMN ATP1B1 SPRED1 WNT5B PRDM16 SH3KBP1 PLPP1 ST8SIA1 R3HDM1 RPS3 NXN PAPLN AKAP9 PPFIBP1 ZFP36L2 TIE1 KCNK1 PTCHD4 SYNJ2 SH3GL2 ABHD2 ETV5 SORL1 ID4 ATP11A NAV2 GFOD1 AOAH CMTM7 BCL6 STARD8 LHFPL6 ITGAV ADAMTS9 AMBRA1 GABRA2 HSPBAP1 UGCG ADCY2 ANKUB1 MVB12B GALNT17 GRIN1 AGFG1 FILIP1L CLEC2D RPL35A ABCC4 LRRK2 RCBTB2 OPCML UNC13C DDX60L ETNPPL CDYL2 KCNAB1 ARHGAP12 SHC3 DCT TCF7L2 ETV6 NPIPB5 ADGRV1 PEX5L MPZL1 PRRX1 CNOT6L HLA-DRA ZEB2 SDCBP C12orf76 SLC9A9 MKNK1 NKAIN3 CNTN4 FAM13C FHIP1A ZNF98 CNTN1 GPR37 TGFBR2 ANK3 EGFL7 CNKSR2 OXR1 RAPGEF5 LPCAT2 CACHD1 OOEP CA10 PSMA1 GABRG2 CCN2 GRIK3 COL23A1 LRRC3B PTPRR TMEM163 RGS12 DOCK7 RAB3IP CADPS2 PLLP CSPG4 TSPAN7 CPVL CDH13 IL1RAP FMN2 FRMD5 ZFPM2 DOCK4 STK32B CNDP1 EMP2 LRP8 SCD ETS1 GABRB1 GLUL EPHB2 STOM FGF13 ST8SIA4 LMO3 FSTL4 COL9A1 SLC35F3 NR3C2 FAM107B XKR4 PREX1 RUNX1 PDGFC TNIK RHBDF2 PDE1C CYBA SLC39A10 PDE8A VAV3 CD53 IGSF11 PAM MAPK10 RBMS1 HS3ST4 SORBS1 CAMK2N1 NKAIN2 HECW2 NTRK3 CACNG5 KATNAL2 RPS6KA3 VSIG4 AFF1 CNTNAP5 GDA TMEM47 SLC4A4 PPP1R16B ST6GALNAC3 SLC7A11 CDH4 MITF TSHZ2 WDR49 TPPP ADCY7 NRIP1 VWC2 TMEM98 NEDD9 CX3CR1 PECAM1 FLI1 TRPM2 GBE1 HAPLN2 CRB1 SNAP25 ZBTB20 CRABP1 CSF1R RELN KCNIP1 EPHA7 KIF13A TPM1 LSAMP GPR85 CHL1 CNN3 MGAT5 UST ATP10A CARD11 AGTPBP1 LHX6 PLEKHA2 RALGPS2 RPL29 FGF14 DAB1 APLP1 SLC16A1 PDZD2 KCNQ3 OLIG2 C1QL1 DPP6 ARHGEF26 EVA1C CP TRIM22 EYS DOCK9 CDYL SLC2A3 C1QC TSPYL1 SLC2A13 SEC14L1 PARP4 ASIC2 LRRN1 IGFBP7 FGF12 IPCEF1 JAM3 MT2A AMER2 PARD3 NELL2 TMX1 LEF1 SGPP2 RTTN H3-3B TMEM156 ALOX5 ERC2 IGF2BP2 LRRTM3 TRIM2 FYB1 FBXL7 CRACD PHACTR3 FCHSD2 PTBP2 ABCG2 PDZRN4 CHST15 MTUS2 RBMS2 HTRA1 UTRN RERG MAL STXBP3 CD34 TBC1D14 AHCYL2 KCNH5 ERG RXRG CCDC85A SPTLC2 MS4A6A DPP10 SHE YWHAH KIAA1671 BMPR1B PLPP4 NIPAL2 MEGF11 STK4 USP15 ATP7B WWTR1 APBB2 COLGALT2 PGM2L1 EPS8 FRY JCAD SYN2 BCHE RBFOX1 IL7 TPD52L1 ARHGAP32 GAS6 HERC2 PLPP3 CLASP2 CSTPP1 DMD SPON1 CHD7 ABTB3 XAF1 SPP1 PRKCH PALLD ELMO1 ABR QKI PROM1 BLNK CUX2
